Paper: PMC7966508
Gene lists read by software from the paper's tables and supplementary files (Rummagene). Names were converted to human gene symbols, whatever the organism studied; row order is not kept.

Column: fonc-11-546455.nxml--ID
Caption: immune genes (r-IRGs) and their coefficients involved in the construction of the risk model (**Table 1**)  Risk immune-related genes (r-IRGS) names and coefficients in the risk modelMMP12PLAURNASE7IGKV1D-33CYR61LTB4R2AMHAPLNJAG1AGTR2ENGFGFR4FLT4GCGRNR4A1
Genes (14): CCN1 AMH PLAU LTB4R2 RNASE7 NR4A1 JAG1 MMP12 APLN GCGR AGTR2 ENG FLT4 FGFR4
